Gene lists read by software from the paper's tables and supplementary files (Rummagene). Names were converted to human gene symbols, whatever the organism studied; row order is not kept.

Genes (19): RPL29, DAP3, AKAP8, PGAM5, SNRPN, ERH, CPSF1, MIA3, LSM14A, LSM12, CHERP, KHDRBS1, SNRPD3, RPS15A, ALYREF, NACA, HNRNPCL1, SLC25A3, DIDO1
Column: 705_2024_Article_6172.nxml-Table_1-Gene; 705_2024_6172_MOESM4_ESM.docx-0-Genes

Genes (52): ALYREF, RBM26, RPS16, CAPRIN1, RPS18, PABPC4, RPS6, EWSR1, RPS20, RPS14, MRE11, USP10, WDR77, NUCLEOLIN, IGF2BP3, KHSRP, RPS11, RPS3A, LARP1, RPS25, RPL8, ATXN2L, XRN2, RAD50, PRMT5, HSPD1, G3BP2, SNRPD2, NUFIP2, DHX9, UBAP2L, TUBA1B, YBX1, RPS13, DDX17, SNRPD1, RPS8, PRRC2C, FXR1, ANKZF1, RPL30, RPLP1, RPS19, PCBP2, SFPQ, RPS5, PABPC1, OTUD4, FOCAD, HNRNPH1, RPS3, DHX30
Column: 705_2024_6172_MOESM3_ESM.xlsx-Tabelle1-T_Gene_names

Paper: PMC11549202
